Paper: PMC11618451
Source: Rummagene, which extracts columns of genes from supplementary tables. Genes are given as human symbols even where the study used another organism, and not in the table's order.

Column: 41419_2024_7266_MOESM7_ESM.xlsx-mutazioni-Hugo_Symbol
Genes (67): PBRM1, MLH1, SDHA, AKT1, DNMT3A, FBXW7, RHOA, BRCA1, BCOR, PIK3CA, CTNNB1, PTEN, AXIN2, KMT2A, LATS1, ARID2, PREX2, APC, ATM, BRAF, MAP2K4, TGFBR2, RNF43, SYK, ERBB3, SHQ1, KRAS, TCF7L2, MSH6, SMAD3, GNAS, MTOR, MRE11, BCORL1, FANCC, MITF, LRP1B, TP53, CDK4, SDHC, ERCC4, EGFR, MED12, SMAD4, PARP1, NRAS, BLM, SMAD2, GRIN2A, FANCA, JAK1, CSF3R, PTCH1, NOTCH4, FGFR4, MAP2K1, AMER1, ARID1A, NCOR1, MUTYH, BRIP1, NSD1, MGA, ARID1B, FANCL, ALOX12B, RBM10

Column: 41419_2024_7266_MOESM8_ESM.xlsx-Foglio1-Sample
Genes (5): CR1, CR2, PAF1, PRTN3, TMEM37
